Paper: PMC12219382
Source: Rummagene, which extracts columns of genes from supplementary tables. Genes are given as human symbols even where the study used another organism, and not in the table's order.

Column: 41467_2025_60816_MOESM7_ESM.xlsx-Sheet1-Unnamed_1
Genes (10): CD3D CD3G CD4 IL7R LDHB LTB MAL NCOR2 TMSB10 TPT1

Column: 41467_2025_60816_MOESM7_ESM.xlsx-Sheet1-Unnamed_2
Genes (9): CD3D CD3E CD3G CD8A CD8B CTSW HCST NCOR2 TMSB10

Column: 41467_2025_60816_MOESM7_ESM.xlsx-Sheet1-Unnamed_3
Genes (10): CD247 CST7 FCER1G GNLY GZMB KLRD1 KLRF1 NKG7 PRF1 TYROBP

Column: 41467_2025_60816_MOESM7_ESM.xlsx-Sheet1-Unnamed_4
Genes (9): BANK1 CD74 CD79A CD79B HLA-DQA1 MEF2C MS4A1 RALGPS2 TNFRSF13C

Column: 41467_2025_60816_MOESM7_ESM.xlsx-Sheet1-Unnamed_5
Genes (8): CD3D CST7 GZMA GZMK KLRB1 KLRG1 LYAR NKG7

Column: 41467_2025_60816_MOESM7_ESM.xlsx-Sheet1-Unnamed_6
Genes (10): CCDC88A CD74 CST3 HLA-DMA HLA-DPA1 HLA-DPB1 HLA-DQA1 HLA-DQB1 HLA-DRA HLA-DRB1

Column: 41467_2025_60816_MOESM8_ESM.xlsx-Sheet1-Unnamed_1
Genes (7): AIM2 BANK1 COCH RALGPS2 SSPN TEX9 TNFRSF13C

Column: 41467_2025_60816_MOESM8_ESM.xlsx-Sheet1-Unnamed_2
Genes (6): BTG1 CD79B CXCR4 IL4R TCL1A YBX3

Column: 41467_2025_60816_MOESM8_ESM.xlsx-Sheet1-Unnamed_3
Genes (5): B2M CD4 GZMA GZMH ITGB1

Column: 41467_2025_60816_MOESM8_ESM.xlsx-Sheet1-Unnamed_4
Genes (9): CCR7 CD4 FHIT LDHB LEF1 MAL NOSIP PIK3IP1 TCF7

Column: 41467_2025_60816_MOESM8_ESM.xlsx-Sheet1-Unnamed_5
Genes (10): ASPM CENPF MKI67 NUSAP1 PCLAF PTTG1 RRM2 TOP2A TPX2 TYMS

Column: 41467_2025_60816_MOESM8_ESM.xlsx-Sheet1-Unnamed_6
Genes (7): AQP3 CD4 ITGB1 LDHB LTB MAL TMSB10

Column: 41467_2025_60816_MOESM8_ESM.xlsx-Sheet1-Unnamed_7
Genes (7): AQP3 CCL5 FYB1 GZMA GZMK KLRB1 LTB

Column: 41467_2025_60816_MOESM8_ESM.xlsx-Sheet1-Unnamed_8
Genes (9): CCR7 CD8A CD8B CRTAM LEF1 NOSIP OXNAD1 RGS10 S100B

Column: 41467_2025_60816_MOESM8_ESM.xlsx-Sheet1-Unnamed_9
Genes (9): CD3D CD3G CD8B CLSPN MKI67 PCLAF RRM2 TK1 TYMS

Column: 41467_2025_60816_MOESM8_ESM.xlsx-Sheet1-Unnamed_10
Genes (7): ANXA1 CD8A CD8B KRT1 LDHB NELL2 YBX3

Column: 41467_2025_60816_MOESM8_ESM.xlsx-Sheet1-Unnamed_11
Genes (6): CCL5 CD8A CD8B GZMH GZMK KLRD1

Column: 41467_2025_60816_MOESM8_ESM.xlsx-Sheet1-Unnamed_12
Genes (10): AFF3 CD1C CLEC10A ENHO FCER1A GSN HLA-DQA1 NDRG2 PLD4 SLC38A1

Column: 41467_2025_60816_MOESM8_ESM.xlsx-Sheet1-Unnamed_13
Genes (10): IL3RA IRF4 ITM2C LILRA4 MZB1 PLD4 SERPINF1 SMPD3 SPIB TPM2

Column: 41467_2025_60816_MOESM8_ESM.xlsx-Sheet1-Unnamed_14
Genes (10): CD14 CTSS FCN1 G0S2 IL1B LYZ S100A12 S100A8 S100A9 VCAN

Column: 41467_2025_60816_MOESM8_ESM.xlsx-Sheet1-Unnamed_15
Genes (10): AIF1 CDKN1C FCGR3A HES4 IER5 IFITM3 LST1 MS4A7 PTPRC RHOC

Column: 41467_2025_60816_MOESM8_ESM.xlsx-Sheet1-Unnamed_16
Genes (6): GNLY GZMB KLRF1 PRF1 SPON2 TYROBP

Column: 41467_2025_60816_MOESM8_ESM.xlsx-Sheet1-Unnamed_17
Genes (8): KLRC1 NCAM1 PPP1R9A SPINK2 SPTSSB TNFRSF11A XCL1 XCL2

Column: 41467_2025_60816_MOESM8_ESM.xlsx-Sheet1-Unnamed_18
Genes (8): ASPM CD247 CLSPN KLRF1 MKI67 PCLAF TOP2A TYMS

Column: 41467_2025_60816_MOESM8_ESM.xlsx-Sheet1-Unnamed_19
Genes (10): AHSP ALAS2 CA1 HBD HBM IFIT1B SELENBP1 SLC4A1 TMCC2 TRIM58

Column: 41467_2025_60816_MOESM8_ESM.xlsx-Sheet1-Unnamed_20
Genes (10): AVP CD34 CYTL1 EGFL7 GATA2 LAPTM4B MYB PRSS57 SMIM24 SPINK2

Column: 41467_2025_60816_MOESM8_ESM.xlsx-Sheet1-Unnamed_21
Genes (10): CAVIN2 CLU GNG11 GP9 H2AC6 NRGN PF4 PPBP RGS18 TUBB1

Column: 41467_2025_60816_MOESM8_ESM.xlsx-Sheet1-Unnamed_22
Genes (8): CAV1 DTHD1 FXYD2 GZMA GZMK MYB NUCB2 PTPN3

Column: 41467_2025_60816_MOESM8_ESM.xlsx-Sheet1-Unnamed_24
Genes (9): CD4 CTLA4 FCRL3 FOXP3 IKZF2 IL2RA LAIR2 RTKN2 TIGIT
